Paper: PMC8529776
Gene lists read by software from the paper's tables and supplementary files (Rummagene). Names were converted to human gene symbols, whatever the organism studied; row order is not kept.

Column: 13148_2021_Article_1177.nxml--Gene
Caption: qMSP analysis on sodium bisulphite-treated cfDNA obtained before and 5 days after surgery of **1**  Primer and probe sequencesITGA4ReverseProbeMSCEYA4GRIA4ACTBTP53Probe-WTProbe-Mut
Genes (6): TP53 EYA4 ITGA4 MSC GRIA4 ACTB
